Paper: PMC3378035
Gene lists read by software from the paper's tables and supplementary files (Rummagene). Names were converted to human gene symbols, whatever the organism studied; row order is not kept.

Column: NIHMS41051-supplement-2.xls-Table_T1A-gene_symbol
Caption: in more than 2800 situations, whereas exon exclusion was observed in only 390 cases (**Suppl. Table T1a**)
Genes (2009): AARS2, ABCA3, ABCB1, ABCB10, ABCB7, ABCC1, ABCC4, ABCC5, ABCF2, ABCG2, ABHD12, ABHD5, ABL1, ABLIM1, ABR, ABRAXAS2, ACACA, ACAD10, ACAD11, ACADM, ACADSB, ACAP2, ACAT1, ACAT2, ACBD6, ACIN1, ACO1, ACO2, ACOT9, ACOX3, ACSL1, ACSL3, ACTL6A, ACTR3, ACTR8, ADAM23, ADAT1, ADCY1, ADCY3, ADD3, ADGRL2, ADGRL3, ADGRV1, ADNP, ADSS2, AFDN, AFF1, AFF3, AFF4, AFG2A, AFTPH, AGFG1, AGFG2, AGGF1, AGL, AGO1, AGO2, AGO3, AGPAT2, AGPAT5, AGPS, AHNAK, AIFM1, AKAP12, AKAP13, AKAP9, AKT3, ALAS1, ALCAM, ALDH1A2, ALG5, ALG6, ALG8, ALG9, ALKBH3, ALKBH6, ALS2, AMD1, AMFR, AMOT, AMOTL1, AMPD2, AMZ2, ANK2, ANK3, ANKHD1-EIF4EBP3, ANKMY2, ANKRA2, ANKRD13C, ANKRD17, ANKRD39, ANKRD6, ANKS1A, ANLN, ANP32E, ANXA2, ANXA5, ANXA6, AP1AR, AP1G1, AP1M1, AP2A1, AP2A2, AP2B1, AP3D1, AP4E1, APAF1, APBA2, APBB1, APBB2, APLP2, APOBEC3B, APPL1, APTX, AQR, ARB2A, AREL1, ARFGAP1, ARFGAP3, ARFGEF1, ARFGEF2, ARFIP1, ARHGAP17, ARHGAP21, ARHGAP29, ARHGAP32, ARHGEF10, ARHGEF17, ARHGEF25, ARHGEF6, ARID4B, ARIH1, ARL13B, ARL6IP4, ARL6IP5, ARMC8, ARMC9, ARMH3, ARNT, ARPC2, ARRB1, AS3MT, ASAH1, ASCC2, ASCC3, ASH1L, ASL, ASPH, ASPM, ASXL1, ASXL2, ATAD3A, ATE1, ATF2, ATF7IP, ATG13, ATG16L1, ATG2B, ATG4A, ATG4C, ATG7, ATM, ATMIN, ATP13A3, ATP1A1, ATP2A2, ATP2B1, ATP2C1, ATP5MC3, ATP5PO, ATP6V1A, ATP6V1C1, ATP6V1D, ATR, ATRN, ATXN1, ATXN2, ATXN3, AURKB, AVL9, AZIN1, B3GALNT2, B9D1, BABAM1, BAG1, BAG3, BAG6, BATF3, BAZ1A, BAZ2B, BBS7, BBX, BCAP29, BCAP31, BCAS3, BCKDHB, BCL7C, BCL9, BCLAF1, BCOR, BCORL1, BCR, BHLHE40, BIN3, BIRC6, BLM, BLOC1S2, BLOC1S6, BMP1, BMPR2, BNIP2, BPGM, BPNT1, BPNT2, BPTF, BRAF, BRD3, BRD9, BRIP1, BRMS1L, BRPF1, BRWD1, BRWD3, BSDC1, BTBD7, BTBD9, BTRC, BUB1, BUB1B, BUD13, BUD23, C17orf75, C2CD3, CA11, CA2, CAB39, CABIN1, CACHD1, CACNA2D1, CACUL1, CADM1, CALD1, CAMK2D, CAMK2G, CAMKK2, CAMSAP2, CAND1, CAP2, CAPN7, CAPNS1, CAPZA2, CAPZB, CARMIL1, CARS2, CASK, CASP7, CASP8, CBS, CCDC12, CCDC134, CCDC186, CCDC47, CCDC88A, CCHCR1, CCNB1, CCNB2, CCNC, CCNE1, CCNH, CCNK, CCNL1, CCNT2, CCP110, CCT3, CCT5, CD109, CD2AP, CD46, CDC14B, CDC23, CDC27, CDC42BPA, CDC42BPB, CDC50A, CDC5L, CDC73, CDCA2, CDCA7, CDH24, CDK12, CDK13, CDK19, CDK5RAP2, CDKAL1, CDS1, CDS2, CECR2, CELF1, CELF2, CELSR1, CENPE, CENPH, CENPI, CENPK, CENPP, CEP162, CEP192, CEP250, CEP350, CERK, CERS5, CFLAR, CGGBP1, CHAC1, CHAF1A, CHD3, CHD4, CHD6, CHERP, CHM, CHN1, CHPT1, CHUK, CIAO2A, CIC, CILK1, CIP2A, CIT, CITED2, CKAP5, CLASP1, CLASP2, CLCC1, CLCN3, CLCN6, CLK1, CLK3, CLOCK, CLSPN, CLSTN1, CLTC, CMBL, CMTM3, CMTM6, CMTR1, CNIH1, CNIH2, CNN3, CNOT2, CNOT4, CNP, CNTFR, CNTN1, COBLL1, COG2, COG5, COG6, COL14A1, COL2A1, COL4A1, COL6A1, COPA, COPB1, COPE, COPG1, COPS2, COPS5, COQ10B, COQ8B, CORO1A, CORO1B, CORO1C, COX15, COX18, CPD, CPEB4, CPNE1, CPNE8, CPSF1, CPSF3, CPT1A, CRAMP1, CRAT, CREBBP, CRKL, CRLF3, CRMP1, CRNKL1, CROT, CRTAC1, CRTC2, CSF1, CSNK1G1, CSNK1G3, CSPP1, CSTF3, CTDSPL, CTDSPL2, CTNNA1, CTNNAL1, CTNNB1, CTNNBL1, CTNND1, CTPS1, CTR9, CTSA, CTTN, CUL1, CUL2, CUL3, CUL4A, CUL4B, CUL5, CUL7, CUL9, CUX1, CWF19L1, CYB561, CYFIP1, CYLD, DAAM1, DAB1, DARS2, DBF4, DBN1, DBR1, DCAF13, DCAF17, DCAF6, DCBLD2, DCK, DCP2, DCTN1, DCTN4, DDB1, DDI2, DDX1, DDX19B, DDX21, DDX23, DDX31, DDX3X, DDX42, DDX46, DECR1, DEK, DENND2C, DENND4A, DENND4C, DENND6A, DENR, DEPDC1, DEPDC5, DGKA, DHCR24, DHX15, DHX16, DHX29, DHX36, DHX37, DHX40, DHX57, DHX8, DHX9, DIAPH1, DICER1, DIP2A, DIP2B, DIP2C, DIS3, DIS3L2, DIXDC1, DKC1, DLD, DLG5, DLGAP5, DMKN, DMPK, DMXL1, DMXL2, DNAJA1, DNAJB14, DNAJC10, DNAJC13, DNAJC14, DNAJC24, DNAJC6, DNAJC7, DNM1, DNMT1, DNMT3A, DNMT3B, DOC2A, DOCK1, DOCK11, DOCK4, DOCK5, DOCK7, DOP1A, DPH2, DPH5, DPP3, DPP9, DPY19L3, DPY19L4, DPYD, DPYSL2, DR1, DSC2, DSC3, DSG2, DSP, DST, DSTYK, DTL, DTNB, DTNBP1, DUS2, DUSP11, DVL2, DYNC1H1, DYNC2I1, DYRK1B, DZIP1, DZIP3, E2F8, ECEL1, ECHDC1, ECI2, ECT2, EDEM1, EDEM3, EDRF1, EFHC1, EFNA5, EHBP1, EHMT1, EIF2AK1, EIF2AK2, EIF2B1, EIF2B3, EIF2S1, EIF3A, EIF3B, EIF3I, EIF4G1, EIF4G3, EIF5, EIF5B, ELAC2, ELF1, ELK1, ELOA, ELOVL1, ELOVL4, ELP1, ELP2, ELP6, EMC7, EML1, EML4, EMP3, ENAH, ENOPH1, ENTPD4, ENTPD7, ENTREP3, ENY2, EP300, EPAS1, EPB41L1, EPB41L2, EPB41L3, EPG5, EPHB3, EPHX1, EPN1, EPN2, EPRS1, EPS15, ERAP1, ERBIN, ERCC6, ERCC8, ERI2, ERI3, ERLEC1, ESCO1, ESF1, ESYT2, ETF1, ETFDH, ETS2, EVI5L, EVL, EXOC2, EXOC6, EXOSC1, EXOSC10, EXT1, EXT2, EXTL3, EYA3, EZR, F11R, FADS2, FAF1, FAF2, FAM120B, FAM13A, FAM13B, FAM171B, FAM199X, FAM216A, FANCA, FANCB, FANCI, FAR1, FARP1, FARP2, FARSB, FASN, FAT1, FBH1, FBLN1, FBN1, FBN2, FBXL5, FBXO11, FBXO25, FBXO9, FBXW11, FECH, FERRY3, FGF13, FGFR1OP2, FHIP2A, FHL2, FIRRM, FKBP3, FKBP7, FLII, FLNC, FMNL2, FMR1, FN1, FN3KRP, FNDC3A, FNDC3B, FOCAD, FOXP4, FOXRED2, FTSJ3, FUBP1, FUCA2, FUNDC1, FUS, FUT8, FUZ, FXR1, FXR2, FXYD6, G3BP1, G3BP2, GAK, GALE, GALNT1, GALNT7, GANAB, GAPVD1, GAS6, GATA4, GBF1, GFM1, GFM2, GFPT1, GFPT2, GGA2, GINS1, GINS2, GKAP1, GLB1, GLG1, GLO1, GLOD4, GLRX2, GLS, GLS2, GMFB, GMNN, GNB5, GNE, GNL1, GNL2, GNL3, GNL3L, GNPDA1, GNPTAB, GNS, GOLGA1, GOLGA2, GOLGB1, GOLIM4, GOLPH3, GOLPH3L, GON4L, GORASP2, GPATCH1, GPATCH8, GPC3, GPD1L, GPD2, GPHN, GPN2, GPR107, GREB1L, GRK5, GRSF1, GSN, GSPT1, GSTCD, GSTM3, GTF2F1, GTF3C1, GTPBP4, GTPBP8, GTSE1, GUF1, GUK1, GUSB, GYS1, HABP4, HACE1, HACL1, HADHA, HADHB, HAT1, HAUS3, HAUS5, HBS1L, HCFC2, HDAC7, HDDC2, HECTD1, HECTD2, HECTD4, HELLS, HELZ, HERC1, HERC2, HERC4, HERC5, HES1, HEXB, HGS, HIF1A, HIP1, HIPK3, HIRA, HK1, HLTF, HMG20A, HMGCR, HMGN3, HNRNPA2B1, HNRNPF, HNRNPM, HNRNPR, HOOK1, HP1BP3, HPS3, HS2ST1, HS6ST2, HSD17B4, HSDL1, HSDL2, HSF2, HSPA4L, HSPG2, HSPH1, HTT, ICMT, IDE, IDS, IFNAR1, IFRD1, IFT140, IFT46, IFT52, IFT54, IGF1R, IGF2R, IL10RB, IL13RA1, IL27RA, IL6ST, ILF2, ILF3, ILKAP, IMPACT, INCENP, ING1, INO80E, INPP5A, INPP5D, INPPL1, INSIG1, INTS10, INTS14, INTS2, INTS3, INTS6L, INTS7, INTS8, INTS9, IP6K2, IPO11, IPO13, IPO4, IPO8, IQGAP1, IQGAP2, IQGAP3, IREB2, ISY1, ITCH, ITFG1, ITGA4, ITGA6, ITGAV, ITGB1, ITM2B, ITPA, ITPR1, ITPRID2, ITSN1, JAK1, JARID2, JMJD6, JTB, JUNB, KANSL1, KAT2B, KAT6A, KCTD3, KDM1A, KDM3B, KDM4A, KDM5B, KDM6A, KIAA0319L, KIAA0586, KIF13A, KIF13B, KIF14, KIF1B, KIF20A, KIF20B, KIF21A, KIF2C, KIF5B, KIF5C, KIFBP, KITLG, KLF12, KLHL22, KLHL5, KMT2A, KMT2C, KNL1, KNTC1, KPNA1, KPNA3, KPNA4, KRI1, KRIT1, KRR1, L2HGDH, LACTB, LAMA4, LAMB2, LAMC1, LAMP1, LARP1, LARS2, LBR, LCMT1, LEO1, LEPR, LETM1, LGR5, LIG1, LIMA1, LIMCH1, LIMK1, LIMK2, LIN7C, LIPA, LITAF, LMO7, LMTK2, LNPEP, LNPK, LONP2, LPCAT3, LRBA, LRCH2, LRCH3, LRP1, LRPPRC, LRR1, LRRC40, LRRC59, LRRFIP1, LSR, LSS, LTA4H, LTBP1, LTBP3, LTN1, LTV1, LUC7L2, LUC7L3, LXN, LZTFL1, MACF1, MADD, MAN1A1, MAN1A2, MAN2A1, MANF, MAP2K3, MAP2K4, MAP2K5, MAP3K12, MAP3K2, MAP3K4, MAP3K5, MAP3K7, MAP4, MAP4K4, MAP4K5, MAP7D1, MAPK14, MAPK7, MAPK8, MAPK8IP3, MAPKAP1, MAPKAPK2, MAPKAPK3, MARCHF6, MARCHF8, MARK2, MARK3, MAST2, MASTL, MATR3, MBD6, MBNL3, MBOAT7, MCAM, MCAT, MCL1, MCM6, MCM7, MDC1, MDM2, MDN1, ME1, ME2, MECOM, MED1, MED13, MED13L, MED14, MED23, MED6, MEF2C, MELK, MET, METTL13, MFF, MFN1, MFN2, MGAT4B, MGME1, MGRN1, MIB1, MICB, MICU2, MIER1, MIER2, MINK1, MINPP1, MIPEP, MIS18A, MKI67, MKLN1, MKNK2, MKRN2, MKX, MLF1, MLH1, MLLT6, MMAA, MMGT1, MMP2, MMS19, MMS22L, MOB1B, MOB3A, MON2, MORC2, MOSPD2, MOV10, MOXD1, MPDU1, MPDZ, MPHOSPH10, MPHOSPH9, MREG, MRPL16, MRPL18, MRPL19, MRPL23, MRPL3, MRPL57, MRPS10, MRPS23, MRPS25, MRPS30, MRPS6, MSH3, MTCH1, MTCL1, MTERF4, MTFR1, MTFR1L, MTHFD1L, MTIF3, MTMR14, MTMR2, MTMR4, MTMR9, MTOR, MTRFR, MTSS2, MYCBP2, MYDGF, MYEF2, MYH10, MYL6B, MYLIP, MYLK, MYO10, MYO18A, MYO1B, MYO1C, MYO1D, MYO6, MYO9A, MYO9B, NAA10, NAA15, NAA40, NAA50, NAA60, NAE1, NAT9, NBN, NCAM1, NCAPG, NCAPG2, NCBP1, NCBP2, NCLN, NCOR1, NCOR2, NCSTN, NDC1, NDNF, NDRG2, NDRG4, NDUFAF1, NDUFB5, NDUFB8, NDUFS1, NDUFS6, NECAB3, NECAP2, NEIL3, NEK1, NEK7, NELFCD, NEMF, NETO2, NF2, NFAT5, NFATC1, NFIC, NFIX, NFKB1, NFU1, NFX1, NGLY1, NHERF1, NHLRC2, NIBAN2, NIN, NIPAL3, NIPBL, NIPSNAP1, NIPSNAP2, NISCH, NKTR, NLN, NME7, NMT2, NMU, NNT, NOC3L, NOL10, NOL11, NOL6, NOL9, NOLC1, NOP16, NOP9, NOS1AP, NOTCH1, NOTCH2, NPAS2, NPC1, NPEPPS, NPHP3, NPL, NPLOC4, NPNT, NPTN, NR1H2, NR2F1, NR3C1, NRAS, NRBP1, NRCAM, NRDC, NRP2, NSD1, NSD2, NSD3, NSF, NSG1, NSL1, NSRP1, NT5C2, NT5DC2, NTN1, NUB1, NUCLEOLIN, NUDCD1, NUDT3, NUDT5, NUMA1, NUMB, NUP133, NUP155, NUP210, NUP58, NUP62CL, NUP93, NUP98, NUSAP1, NVL, NXPE3, OAZ2, OGDH, OGT, OIP5, OPA1, OPTN, ORC2, ORC4, OSBP, OSBPL10, OSBPL3, OSBPL6, OSBPL8, OSBPL9, OSTF1, OSTM1, OTULINL, OXR1, P3H1, PABIR2, PABPC4, PACS1, PAF1, PALLD, PAM, PAN3, PANK1, PANK4, PAPOLA, PARN, PARP1, PARP4, PARVA, PASK, PAX6, PAXIP1, PBRM1, PBX1, PCDH17, PCDH18, PCDH9, PCF11, PCGF5, PCID2, PCK2, PCM1, PCNT, PCNX1, PCYT1B, PDCD10, PDCD4, PDCD6IP, PDE10A, PDE4D, PDE4DIP, PDE5A, PDGFRA, PDHB, PDIA6, PDS5A, PDZD8, PEX5, PFKFB4, PFKP, PGD, PGPEP1, PHACTR2, PHAF1, PHF14, PHF21A, PHF3, PHF8, PHIP, PHKA2, PHKB, PHLPP1, PHPT1, PHTF2, PI4K2A, PI4KA, PIAS2, PIBF1, PIGA, PIGU, PIK3C2B, PIK3C3, PIK3R1, PIK3R4, PINX1, PIP4K2B, PITHD1, PITRM1, PKD2, PKN2, PKNOX1, PLA2G4A, PLAA, PLAU, PLCB1, PLEKHA1, PLEKHM2, PLK3, PLOD2, PLPP1, PLPP3, PLS3, PLXNA3, PLXND1, PMPCA, PNN, PNPLA6, PNPT1, PNRC1, POLA2, POLE, POLE2, POLK, POLN, POLR1A, POLR1B, POLR1E, POLR2K, POLR3A, POLR3B, POMGNT1, POMP, POMT1, POMT2, POU2F1, PPA2, PPARG, PPAT, PPHLN1, PPIB, PPIG, PPIL2, PPIL4, PPIP5K2, PPM1A, PPM1B, PPM1G, PPP1R10, PPP1R12A, PPP1R9B, PPP2CB, PPP2R1B, PPP2R2A, PPP2R2D, PPP2R5A, PPP2R5B, PPP2R5E, PPP3CA, PPP3CB, PPP4C, PPP4R1, PPP4R3A, PPP6R2, PPP6R3, PPRC1, PPT2, PPTC7, PPWD1, PRADC1, PRDM2, PREB, PREP, PREPL, PRIM2, PRKAG1, PRKAR2A, PRKAR2B, PRKD2, PRKD3, PRKDC, PRKX, PRMT7, PRP4K, PRPF31, PRPF38A, PRPF38B, PRPS2, PRPSAP2, PRRC2C, PRUNE1, PSD3, PSIP1, PSMA1, PSMA3, PSMD1, PSMD12, PSMD13, PSMD2, PSMD5, PSME3, PSME4, PSMG1, PTDSS1, PTGR3, PTK2, PTPN13, PTPN14, PTPRD, PTPRF, PTPRG, PTPRJ, PUM1, PUM3, PUS7, PWP2, PYGO2, PYY, QPCT, QRICH1, QSER1, QSOX1, RAB10, RAB21, RAB26, RAB32, RAB3GAP2, RAB4A, RABGAP1, RABGAP1L, RABL6, RAD17, RAD21, RAD50, RAF1, RALB, RALGAPB, RANBP17, RANBP9, RANGAP1, RAPGEF2, RAPGEF6, RARS1, RARS2, RASA1, RASSF2, RAVER2, RB1, RB1CC1, RBBP6, RBFOX2, RBM17, RBM18, RBM19, RBM22, RBM25, RBM33, RBM42, RBM48, RBP1, RBPMS2, RC3H2, RCAN1, RCC1L, RCL1, RCN2, RECK, RECQL5, REEP5, REL, RELCH, RERE, RETREG1, REV1, REV3L, RFC1, RFC2, RFC4, RFC5, RFK, RFT1, RGL2, RHOC, RIC1, RICTOR, RIMOC1, RINT1, RIOK3, RIPK2, RLF, RLIM, RMND1, RND3, RNF114, RNF115, RNF122, RNF123, RNF213, RNF214, RNF38, RNF6, RNGTT, RO60, ROBO1, ROCK1, ROCK2, RPA1, RPIA, RPS6KA1, RPS6KA3, RPS6KA5, RRAGC, RRAGD, RRM1, RRM2B, RSBN1, RSL1D1, RSPRY1, RSU1, RTCA, RTF1, RTN4, RUFY1, RUVBL1, RYBP, RYK, SAE1, SAFB, SAFB2, SAMHD1, SAMM50, SAP18, SART3, SASH1, SBF2, SCAF11, SCAF4, SCML2, SCOC, SCP2, SCPEP1, SCYL2, SDCBP, SDHB, SDK2, SEC14L1, SEC14L2, SEC23A, SEC23B, SEC23IP, SEC24A, SEC24B, SEC24D, SEC31A, SEC61A2, SEC63, SEL1L, SEMA3C, SEMA3F, SEMA6A, SENP1, SENP2, SERINC1, SESN1, SESN3, SESTD1, SETD2, SETD3, SETDB1, SETX, SF3B1, SFXN1, SFXN3, SFXN5, SGPP1, SGSM2, SH3BGRL2, SH3BP1, SH3KBP1, SH3PXD2A, SHQ1, SHTN1, SIK2, SIPA1L2, SKIC2, SKIC3, SKOR1, SLBP, SLC12A2, SLC12A4, SLC18B1, SLC23A2, SLC25A13, SLC25A14, SLC25A17, SLC25A26, SLC25A32, SLC26A6, SLC30A9, SLC35B1, SLC35B3, SLC35F5, SLC36A1, SLC36A4, SLC37A1, SLC37A3, SLC38A12, SLC38A3, SLC39A9, SLC40A1, SLC43A2, SLC44A1, SLC44A2, SLC44A5, SLC4A3, SLC4A4, SLC6A6, SLC71A1, SLC7A11, SLC7A2, SLC8B1, SLC9A6, SLCO4C1, SLF2, SLIT2, SLK, SLMAP, SMAD2, SMAP2, SMARCA1, SMARCA2, SMARCA5, SMARCC1, SMC2, SMC3, SMC4, SMG1, SMG5, SMG6, SMG7, SMO, SNRNP200, SNRPD1, SNX13, SNX19, SNX2, SNX25, SNX27, SNX9, SOAT1, SORL1, SPAG5, SPAG9, SPAST, SPATA20, SPATS2, SPEN, SPG21, SPON1, SPOP, SPRYD7, SPTBN1, SPTBN2, SPTLC1, SQLE, SRFBP1, SRGAP1, SRM, SRP54, SRP72, SRPK2, SRRT, SRSF7, SS18, SSBP2, SSR1, SSR3, ST7, STAG1, STAG2, STAM, STAMBP, STARD4, STAT1, STAT6, STAU1, STK10, STK17B, STK38L, STK39, STK4, STON1-GTF2A1L, STRIP1, STRN, STT3B, STX17, STX4, STX6, STX8, STXBP3, STXBP4, STXBP6, SUCO, SUGP1, SULF2, SUMF1, SUN1, SUPT5H, SUPT6H, SV2A, SVIL, SYF2, SYMPK, SYNE1, SYNE2, SYNJ1, SYNJ2, TACC3, TADA2A, TAF1, TAF15, TAF2, TAF4, TAF5, TAOK1, TAOK2, TARBP1, TARDBP, TARS3, TASOR2, TATDN2, TBC1D1, TBC1D14, TBC1D15, TBC1D22B, TBC1D23, TBC1D2B, TBC1D32, TBC1D4, TBC1D7, TBCB, TBCD, TBCE, TBK1, TBL1X, TBPL1, TCEAL9, TCEANC2, TCERG1, TCF7L2, TCFL5, TDP2, TDRD7, TEAD1, TECPR2, TENT4A, TEP1, TERF2, TESK1, TEX10, TEX2, TFCP2, TFG, TFRC, TGFBR1, TGFBR2, TGFBR3, TGS1, THADA, THOC5, THOC7, THUMPD2, TIGAR, TIMM21, TIMMDC1, TIPRL, TJP1, TJP2, TKT, TLE1, TLE3, TLE4, TLN1, TM7SF3, TM9SF2, TM9SF3, TMBIM4, TMCO1, TMEM106B, TMEM131L, TMEM135, TMEM138, TMEM14C, TMEM175, TMEM18, TMEM184C, TMEM243, TMEM245, TMEM33, TMEM50B, TMEM67, TMEM70, TMF1, TMOD3, TMX3, TNIK, TNKS, TNKS2, TNPO1, TNPO2, TNRC6A, TNRC6B, TOB1, TOP2A, TOPBP1, TOR1AIP1, TP53BP1, TP53I3, TP53INP1, TPP2, TPR, TPRG1L, TRAF2, TRAPPC11, TRAPPC3, TRAPPC8, TRIM24, TRIM27, TRIM3, TRIM33, TRIM37, TRIO, TRIOBP, TRIP12, TRIP13, TRIT1, TRMT13, TRMT1L, TRMT2B, TRMU, TRPM7, TRUB2, TSC1, TSC2, TSLIG3B, TSN, TSNAX, TSPAN12, TSPAN9, TSPYL1, TTC19, TTF2, TTLL3, TTLL5, TTYH3, TUBD1, TUBGCP2, TUBGCP4, TULP3, TUSC3, TXNDC11, TXNRD1, TXNRD2, TYMS, TYRO3, UACA, UBA2, UBA3, UBA6, UBAP2L, UBE2D3, UBE2E2, UBE2G2, UBE2H, UBE2I, UBE2J1, UBE2K, UBE2O, UBE3A, UBE3B, UBE3C, UBE4A, UBE4B, UBL3, UBL7, UBN1, UBP1, UBQLN1, UBR1, UBR2, UBR4, UBR5, UBXN2A, UCHL3, UEVLD, UFSP2, UGGT1, UGP2, ULK4, UNC45A, UPF1, UPRT, URM1, USO1, USP1, USP11, USP25, USP3, USP32, USP33, USP34, USP38, USP4, USP48, USP54, USP6NL, USP7, USP8, USP9X, UTP18, UTP20, UTP23, UTRN, UXS1, VARS1, VAV2, VCL, VDAC3, VEZT, VIRMA, VMP1, VPS13A, VPS13B, VPS13C, VPS13D, VPS18, VPS26A, VPS26C, VPS33A, VPS35L, VPS39, VPS41, VPS45, VPS4B, VPS52, VPS53, VPS54, VPS8, VRK2, VRK3, VTA1, WAC, WAPL, WASF3, WASHC4, WASHC5, WDFY3, WDR19, WDR26, WDR3, WDR33, WDR35, WDR36, WDR4, WDR44, WDR62, WDR73, WDR76, WDR77, WDR82, WIPI2, WNK1, WRAP53, WRN, WRNIP1, WSB1, WTAP, WWC2, WWOX, WWP1, WWP2, XPC, XPO4, XPO5, XPO6, XPO7, XPR1, XRCC5, XRN1, XRN2, YEATS2, YIPF1, YIPF3, YIPF6, YME1L1, YTHDC2, YTHDF2, ZBTB35, ZBTB41, ZC3H14, ZC3H18, ZC3H7A, ZC3H7B, ZC3HAV1, ZDHHC13, ZDHHC17, ZDHHC20, ZDHHC7, ZEB1, ZEB2, ZFAND1, ZFAND3, ZFC3H1, ZFP30, ZFP64, ZFX, ZFYVE16, ZFYVE21, ZFYVE26, ZFYVE9, ZMAT2, ZMAT3, ZMYM2, ZMYM3, ZMYM4, ZMYND8, ZNF106, ZNF148, ZNF217, ZNF24, ZNF277, ZNF384, ZNF512, ZNF576, ZNF638, ZNF655, ZNF664, ZNF711, ZRANB2, ZSWIM8, ZYG11A, ZYX

Column: NIHMS41051-supplement-2.xls-Table_T1B-gene_symbol
Caption: in more than 2800 situations, whereas exon exclusion was observed in only 390 cases (**Suppl. Table T1a**)
Genes (682): ABCC1, ABCC5, ABCG2, ABR, ACACA, ACADSB, ACAT1, ACO1, ADAM23, ADSS2, AFTPH, AGPAT2, AGPS, AIMP1, AKAP8, ALDH3A2, ALG6, ALG8, ALG9, ALS2, AMMECR1, AMPD2, ANK3, ANKHD1-EIF4EBP3, AP1G1, APOBEC3B, AREL1, ARFGAP3, ARFGEF1, ARFGEF2, ARHGEF10, ARHGEF25, ARMC8, ARMC9, ARRB1, ASCC3, ASH1L, ASPH, ASXL1, ASXL2, ATE1, ATF7IP, ATG13, ATM, ATP2B1, ATP2C1, ATP6V1C1, ATP6V1D, ATR, ATRN, ATXN2, AXIN1, BACH2, BAG1, BATF3, BCAS3, BCAT1, BCORL1, BIN3, BIRC6, BPTF, BRIP1, BRMS1L, BRWD1, BRWD3, BTAF1, BTD, BTG1, BUB1B, C10orf88, CADPS2, CAMK2G, CAMSAP2, CAP2, CAPZA2, CARMIL1, CASK, CASP3, CAST, CAT, CCAR2, CCDC12, CCDC186, CCDC47, CCM2, CCNC, CCNT2, CDCA2, CDK19, CDK8, CDS2, CENPE, CENPF, CEP104, CEP162, CEP250, CEP350, CERK, CHAC1, CHD3, CHD4, CHD6, CHUK, CHURC1, CIP2A, CKAP5, CLASP1, CLCN7, CLPB, CMTM6, CMTR1, CNOT2, CNP, COG2, COPB2, COPS5, COQ10B, CORO1A, CORO1C, CPAP, CPD, CPEB4, CPNE1, CPSF1, CRAMP1, CREBBP, CRELD1, CRKL, CRNKL1, CSTF3, CTCF, CTDSPL, CTNNAL1, CTNNB1, CTNND1, CUL2, CUL4B, CUL9, CUX1, CYFIP1, CYLD, DBR1, DCK, DCTN1, DDX31, DDX3X, DDX46, DENND1A, DENND4A, DENND4C, DEPDC5, DHX37, DHX8, DHX9, DIAPH1, DICER1, DLGAP5, DMXL1, DNAJA1, DNAJC14, DOCK1, DOCK11, DOCK5, DOK4, DPP3, DPP9, DSP, DTNBP1, DYNC1H1, E2F8, ECT2, EIF4G2, EIF5, ELAC2, EML1, ENTPD4, ENTREP3, ENY2, EP400, EPAS1, EPCAM, EPG5, EPHB2, EPN1, ERC1, ERLEC1, EXOC2, EXOSC1, EXOSC10, EYA3, FANCB, FAR2, FARP1, FBH1, FGF13, FHIP2A, FMR1, FN3KRP, FNDC3A, FOCAD, FOXJ3, FUNDC1, FUZ, FXR2, FXYD6, G0S2, GAK, GALE, GALK2, GALNT1, GBE1, GFPT2, GKAP1, GLB1L2, GLG1, GLO1, GLS, GLS2, GMFB, GMPS, GNL3L, GOLGA1, GOLIM4, GPHN, GPR107, GPT2, GSN, GSPT1, GTF3C1, GTF3C3, GYS1, HACE1, HADHA, HCFC2, HEATR1, HECTD2, HELZ, HERC5, HGS, HIF1AN, HIP1, HK1, HMG20A, HMGXB4, HNRNPM, HOOK1, HOXA9, HPS3, HS6ST2, HTT, IDE, IDS, IFT25, IFT38, IFT54, IGF2R, IL13RA1, ILF2, ILF3, ILKAP, INCENP, INO80E, INPP5D, INSR, INTS14, INTS6L, INTS8, INTS9, IP6K2, IPO11, IPO4, IPO8, IQGAP1, IQGAP2, IQGAP3, IREB2, ITGA6, ITSN1, JTB, JUNB, KAT6A, KDM3A, KDM8, KIAA0586, KIF13A, KIF21A, KMT2C, KNTC1, KPNA3, KPNA4, LAMB2, LAMC1, LANCL1, LCOR, LGR5, LIMA1, LMO7, LRBA, LRP1, LRRC59, LSG1, LZTFL1, MADD, MAN1A1, MAP2K3, MAP2K4, MAP3K12, MAP3K4, MAP4K4, MAP4K5, MAPK8, MAPK8IP3, MARK2, MASTL, MBIP, MCU, MDM2, MDN1, ME1, ME2, MED1, MED13, MED13L, MED23, METTL13, MIER2, MIS18A, MKNK2, MKX, MMP2, MMS19, MON2, MPDZ, MREG, MRPL16, MRPL43, MRPS23, MSH2, MTFR1, MTHFD1L, MTIF3, MTMR12, MTMR14, MTMR4, MYCBP2, MYEF2, MYH10, MYO1D, MYO9A, MYSM1, NAA50, NADK2, NBN, NCAPG2, NCKAP1, NCOA7, NCOR2, NETO2, NF1, NFKB2, NFX1, NHERF1, NIPSNAP1, NKAPD1, NLN, NOL11, NOL9, NOLC1, NOTCH1, NPC1, NRP2, NSD3, NSUN2, NT5C2, NT5DC2, NUDT21, NUDT5, NUMA1, NUP58, NUP62CL, OIP5, OPTN, OSBPL1A, OSBPL3, OSBPL6, OSBPL8, OSBPL9, OSTF1, PABIR2, PAF1, PANK2, PANK4, PAPOLA, PARVA, PBX1, PCDH17, PCGF2, PCK2, PCM1, PCNT, PCNX1, PDCD11, PDE5A, PDK1, PDZD8, PFKFB4, PFKP, PHAF1, PHF21A, PHTF1, PI4K2A, PIK3C2B, PIK3C3, PIK3R1, PIKFYVE, PINX1, PIP4K2B, PJA2, PLA2G4A, PLAT, PLPP1, PNN, PNPLA6, POLE, POLE2, POLH, POLR1A, POLR3B, PPFIA1, PPIL4, PPM1A, PPP1R9B, PPP2R1B, PPP3CB, PPP4R1, PPP6R1, PPP6R2, PPP6R3, PPRC1, PRDM15, PRKAR2A, PRKDC, PRP4K, PRPF31, PRPF38A, PSD3, PSIP1, PSMB2, PSMD12, PSME4, PSMG1, PTK2, PTPRA, PUM1, PUM3, QSER1, RAB21, RAB2A, RAB3GAP2, RAD50, RALGAPB, RAPGEF2, RAPGEF6, RARS1, RARS2, RASSF2, RBBP6, RBBP8, RBM18, RBM19, RBM6, RCOR3, RECK, RETREG3, RFC1, RFC5, RGL2, RICTOR, RIMOC1, RINT1, RIOK3, RNF114, RNF125, RNF213, ROCK1, RPA1, RPS6KA5, RSPRY1, RSU1, RTN4, RYBP, RYK, SAFB, SAFB2, SAP30BP, SCAF11, SCCPDH, SCPEP1, SEC23A, SEC61A2, SEPTIN6, SERINC1, SESN3, SETX, SH3BP1, SHQ1, SHTN1, SIK2, SIPA1L2, SKIC2, SKOR1, SLC17A5, SLC25A12, SLC25A14, SLC26A6, SLC2A13, SLC35D4, SLC36A1, SLC36A4, SLC43A2, SLC4A11, SLC71A1, SLC8B1, SLF2, SLIT2, SLMAP, SMAD2, SMARCA2, SMC3, SMC5, SMG1, SMG5, SNX25, SNX7, SORL1, SP3, SPAG9, SPAST, SPECC1L, SPEN, SPOP, SPTBN2, SPTY2D1, SRP68, SRP72, SRPK2, SRPX, SS18, SSR1, STAG1, STAM, STK4, STX4, STXBP4, SUCLA2, SULF2, SUPT16H, SUPT5H, SUPV3L1, SUZ12, SVIL, SYF2, SYMPK, SYNE2, SYNJ1, TAF1C, TAOK1, TARDBP, TAX1BP1, TBC1D14, TBC1D15, TBC1D2B, TBC1D4, TBC1D7, TBL1X, TCEANC2, TCERG1, TCF7L2, TCTN2, TDRD7, TEX10, TFRC, TGFBR1, THADA, THOC5, TIMM21, TIMM9, TIPRL, TJP1, TJP2, TLN1, TM7SF3, TM9SF3, TMBIM4, TMED8, TMEM131L, TMEM245, TNKS, TNKS2, TNRC6B, TOPBP1, TP53I3, TPP2, TRAPPC11, TRIP4, TRPC4AP, TSC1, TSEN15, TSLIG3B, TTI2, TTLL3, TTLL5, TUBGCP6, UBAP2L, UBE2G2, UBE4B, UBL7, UBN1, UBP1, UBQLN1, UBR2, UBR5, UCHL3, UEVLD, UFSP2, ULK4, USP24, USP34, USP8, UTP18, UTP20, UVRAG, UXS1, VARS1, VASH2, VAV2, VCL, VIRMA, VPS11, VPS13A, VPS35L, VPS39, VPS45, VPS53, VRK3, WASHC5, WDFY3, WDR19, WDR33, WDR4, WDR41, WDR82, WWC2, XPO4, XPR1, XRN1, YIPF6, ZBTB41, ZC3H18, ZC3H7A, ZC3H7B, ZDHHC17, ZDHHC20, ZEB1, ZFAND1, ZFC3H1, ZFYVE16, ZFYVE21, ZFYVE26, ZFYVE9, ZMYND8, ZNF106, ZNF143, ZNF197, ZNF217, ZNF384, ZNF385A, ZNF664, ZNF76, ZRANB2, ZSWIM8, ZYX

Column: NIHMS41051-supplement-2.xls-Table_T1C-gene_symbol
Caption: in more than 2800 situations, whereas exon exclusion was observed in only 390 cases (**Suppl. Table T1a**)
Genes (504): ABCC1, ABCC5, ABCG2, ABR, ACACA, ACADSB, ACAT1, ACO1, ADAM23, ADSS2, AFTPH, AGPAT2, AGPS, ALG6, ALG8, ALG9, ALS2, AMPD2, ANK3, ANKHD1-EIF4EBP3, APOBEC3B, AREL1, ARFGAP3, ARFGEF1, ARFGEF2, ARHGEF10, ARHGEF25, ARMC8, ARMC9, ARRB1, ASCC3, ASH1L, ASPH, ASXL1, ASXL2, ATE1, ATF7IP, ATG13, ATP2B1, ATP2C1, ATP6V1C1, ATP6V1D, ATR, ATRN, ATXN2, BAG1, BATF3, BCAS3, BCORL1, BIN3, BIRC6, BPTF, BRIP1, BRMS1L, BRWD1, BRWD3, BUB1B, CAMK2G, CAMSAP2, CAP2, CAPZA2, CARMIL1, CCDC12, CCDC186, CCDC47, CCNC, CCNT2, CDCA2, CDK19, CDS2, CENPE, CEP162, CEP250, CEP350, CHAC1, CHD3, CHD6, CHUK, CIP2A, CKAP5, CLASP1, CMTM6, CMTR1, CNOT2, CNP, COG2, COPS5, COQ10B, CORO1A, CORO1C, CPEB4, CPNE1, CRAMP1, CREBBP, CRKL, CRNKL1, CSTF3, CTDSPL, CTNNAL1, CTNNB1, CTNND1, CUL2, CUL4B, CUL9, CUX1, CYFIP1, CYLD, DBR1, DCK, DCTN1, DDX31, DDX3X, DHX37, DHX8, DHX9, DIAPH1, DICER1, DLGAP5, DMXL1, DNAJA1, DOCK1, DOCK11, DPP3, DPP9, DSP, DTNBP1, DYNC1H1, E2F8, ECT2, EIF5, ELAC2, EML1, ENTPD4, ENTREP3, ENY2, EPAS1, EPG5, EPN1, ERLEC1, EXOC2, EXOSC1, EXOSC10, EYA3, FANCB, FARP1, FBH1, FGF13, FMR1, FN3KRP, FNDC3A, FOCAD, FUNDC1, FUZ, FXR2, FXYD6, GALE, GALNT1, GFPT2, GKAP1, GLG1, GLO1, GLS2, GMFB, GNL3L, GOLGA1, GOLIM4, GPHN, GPR107, GSN, GSPT1, GTF3C1, GYS1, HADHA, HCFC2, HECTD2, HELZ, HERC5, HGS, HIP1, HMG20A, HNRNPM, HOOK1, HPS3, HS6ST2, HTT, IDE, IDS, IFT54, IGF2R, ILF2, ILF3, ILKAP, INO80E, INPP5D, INTS14, INTS6L, INTS8, INTS9, IP6K2, IPO11, IPO4, IPO8, IQGAP1, IREB2, ITGA6, ITSN1, JTB, JUNB, KAT6A, KIAA0586, KIF13A, KMT2C, KNTC1, KPNA3, KPNA4, LAMC1, LGR5, LIMA1, LMO7, LRBA, LRP1, LRRC59, LZTFL1, MADD, MAP2K3, MAP2K4, MAP3K12, MAP3K4, MAP4K4, MAP4K5, MAPK8, MAPK8IP3, MARK2, MASTL, MDM2, MDN1, ME1, ME2, MED1, METTL13, MIER2, MKNK2, MKX, MMP2, MMS19, MON2, MPDZ, MREG, MRPL16, MRPS23, MTFR1, MTHFD1L, MTIF3, MTMR14, MTMR4, MYCBP2, MYEF2, MYH10, MYO1D, MYO9A, NAA50, NBN, NCAPG2, NCOR2, NETO2, NFX1, NHERF1, NLN, NOL11, NOL9, NOTCH1, NPC1, NRP2, NSD3, NT5C2, NT5DC2, NUDT5, NUMA1, NUP58, NUP62CL, OIP5, OPTN, OSBPL3, OSBPL6, OSBPL8, OSBPL9, OSTF1, PABIR2, PAF1, PANK4, PAPOLA, PARVA, PCDH17, PCK2, PCNT, PCNX1, PDE5A, PDZD8, PFKP, PHAF1, PHF21A, PI4K2A, PIK3R1, PINX1, PIP4K2B, PLA2G4A, PLPP1, PNN, PNPLA6, POLE, POLE2, POLR3B, PPIL4, PPM1A, PPP1R9B, PPP2R1B, PPP3CB, PPP4R1, PPP6R2, PPP6R3, PPRC1, PRKAR2A, PRKDC, PRPF31, PRPF38A, PSD3, PSMD12, PSME4, PSMG1, PTK2, PUM1, PUM3, QSER1, RAB21, RAB3GAP2, RAD50, RALGAPB, RAPGEF2, RAPGEF6, RARS1, RARS2, RASSF2, RBBP6, RBM18, RBM19, RECK, RFC1, RFC5, RGL2, RICTOR, RIMOC1, RINT1, RIOK3, RNF114, RNF213, ROCK1, RPA1, RPS6KA5, RSPRY1, RSU1, RTN4, RYBP, RYK, SAFB, SAFB2, SCAF11, SCPEP1, SEC23A, SEC61A2, SERINC1, SESN3, SETX, SH3BP1, SHQ1, SHTN1, SIK2, SIPA1L2, SKIC2, SLC25A14, SLC26A6, SLC36A4, SLC43A2, SLC71A1, SLC8B1, SLF2, SLIT2, SLMAP, SMAD2, SMARCA2, SMC3, SMG5, SNX25, SORL1, SPAG9, SPAST, SPEN, SPOP, SPTBN2, SRPK2, SS18, SSR1, STAG1, STAM, STK4, STX4, STXBP4, SULF2, SUPT5H, SVIL, SYF2, SYMPK, SYNE2, SYNJ1, TAOK1, TARDBP, TBC1D14, TBC1D15, TBC1D2B, TBC1D4, TBC1D7, TBL1X, TCEANC2, TCERG1, TCF7L2, TDRD7, TEX10, TFRC, TGFBR1, THADA, THOC5, TIMM21, TIPRL, TJP1, TJP2, TLN1, TM7SF3, TM9SF3, TMBIM4, TMEM131L, TMEM245, TNKS, TNKS2, TNRC6B, TOPBP1, TP53I3, TPP2, TSC1, TSLIG3B, TTLL3, TTLL5, UBAP2L, UBE2G2, UBE4B, UBL7, UBN1, UBP1, UBQLN1, UBR2, UCHL3, UEVLD, UFSP2, ULK4, USP34, UTP18, UTP20, UXS1, VARS1, VAV2, VCL, VIRMA, VPS13A, VPS35L, VPS39, VPS45, VPS53, VRK3, WASHC5, WDFY3, WDR19, WDR33, WDR82, WWC2, XPO4, XPR1, XRN1, YIPF6, ZC3H7A, ZC3H7B, ZDHHC17, ZDHHC20, ZEB1, ZFAND1, ZFC3H1, ZFYVE16, ZFYVE21, ZFYVE26, ZMYND8, ZNF106, ZNF217, ZNF384, ZNF664, ZRANB2, ZSWIM8, ZYX
